Source: Rummagene, which extracts columns of genes from supplementary tables. Genes are given as human symbols even where the study used another organism, and not in the table's order.

Genes (1828): A2M, AAK1, ABCA1, ABCC4, ABHD12, ABHD3, ABI1, ABL1, ABL2, ABR, ACADVL, ACAP2, ACAP3, ACBD6, ACER3, ACIN1, ACSL1, ACSL4, ACTB, ACTR2, ACTR3, ACYP2, ADAM10, ADAM17, ADAM28, ADAM9, ADAMTS17, ADAP2, ADCY7, ADGRG1, ADK, ADNP, AFF1, AFF4, AFG2A, AFTPH, AGAP1, AGFG1, AGO3, AGPAT5, AGTPBP1, AHI1, AIF1, AIG1, AKAP10, AKAP13, AKAP9, AKT3, ALCAM, ALG13, ALMS1, ALOX5AP, ALPK1, AMBRA1, AMPD3, ANAPC16, ANK2, ANKIB1, ANKRD11, ANKRD12, ANKRD17, ANKRD36, ANKRD36C, ANKRD44, ANKS1A, ANOS1, ANP32A, ANP32B, AOAH, AP3B1, APAF1, APBA1, APBB1IP, APMAP, APOC1, APOE, APOLD1, APOO, APPL2, ARAP1, ARB2A, ARFGEF1, ARFIP1, ARGLU1, ARHGAP11B, ARHGAP12, ARHGAP15, ARHGAP17, ARHGAP18, ARHGAP20, ARHGAP21, ARHGAP22, ARHGAP24, ARHGAP25, ARHGAP26, ARHGAP27, ARHGAP31, ARHGAP32, ARHGAP35, ARHGAP6, ARHGDIB, ARHGEF10L, ARHGEF6, ARHGEF7, ARID1A, ARID1B, ARID2, ARID4B, ARID5B, ARIH1, ARL15, ARL5A, ARL6IP4, ARL6IP6, ARMC9, ARMH3, ARPC2, ARPC3, ARRB1, ARRB2, ARSB, ASAH1, ASAP1, ASCC3, ASH1L, ASXL1, ASXL2, ATAD2, ATAD2B, ATAD5, ATE1, ATF6, ATF7IP, ATF7IP2, ATG10, ATG16L2, ATG4C, ATG7, ATL3, ATM, ATP10D, ATP11A, ATP11B, ATP11C, ATP13A3, ATP2C1, ATP5F1E, ATP5MC2, ATP6V0A1, ATP6V0B, ATP8B4, ATP9B, ATR, ATRN, ATRX, ATXN1, ATXN10, ATXN2, ATXN7, ATXN7L1, AUH, AUTS2, AVL9, AXL, B2M, B3GNT5, B4GALT1, BABAM2, BACH1, BAIAP2L1, BARD1, BASP1, BAZ1A, BAZ1B, BAZ2B, BBX, BCAR3, BCAS3, BCAT1, BCL2, BCL2L1, BCL6, BHLHE41, BICD1, BICRAL, BID, BIN1, BIN2, BIRC6, BLM, BLNK, BLTP1, BMP2K, BMPR1A, BMPR2, BNC2, BNIP3L, BPTF, BRAF, BRCA1, BRCA2, BRD10, BRI3, BRI3BP, BRIP1, BRWD1, BRWD3, BTAF1, BTBD7, BTBD9, BTG2, BTRC, BUB1B, C12orf75, C1QA, C1QB, C1QC, C21orf58, C3, C6orf62, CAB39, CACNA1A, CACNA1D, CACNB4, CACUL1, CALR, CAMK1D, CAMK2D, CAMKMT, CAMTA1, CAPZA2, CAPZB, CARD11, CASP8AP2, CAST, CBFA2T2, CBFB, CBL, CBR4, CBX5, CCDC14, CCDC18, CCDC50, CCDC88A, CCDC91, CCM2, CCND3, CCNL2, CCNY, CCSER2, CD14, CD163, CD2AP, CD300A, CD58, CD74, CD81, CD83, CD84, CD86, CDC27, CDC42SE2, CDC73, CDIN1, CDK13, CDK19, CDK5RAP2, CDK5RAP3, CDK6, CDK8, CDKAL1, CDKN1A, CDYL, CEBPB, CEBPD, CELF2, CEMIP2, CENPC, CENPI, CENPK, CENPP, CENPU, CEP128, CEP152, CEP170, CEP192, CEP295, CEP350, CEP43, CEP57, CERS6, CERT1, CFLAR, CHCHD3, CHD1, CHD6, CHD7, CHD9, CHEK2, CHKA, CHN2, CHST11, CHST15, CHSY1, CHSY3, CIITA, CIP2A, CIRBP, CIT, CKAP5, CKB, CLASP1, CLEC16A, CLEC2D, CLEC7A, CLIC4, CLIP1, CLK1, CLSPN, CLYBL, CMIP, CMKLR1, CMSS1, CNOT1, CNOT2, CNOT4, CNOT6, CNTLN, CNTRL, COA1, COG5, COLGALT1, COMMD1, COMMD10, COP1, COPA, COTL1, COX7C, CPEB3, CPEB4, CPED1, CPM, CPQ, CPVL, CREB1, CREBBP, CRLF3, CSE1L, CSF1R, CSF2RA, CSF3R, CSGALNACT1, CST3, CTBP2, CTDSPL2, CTNNA1, CTNNB1, CTSB, CTSC, CTSH, CTSS, CTSZ, CTTNBP2, CTTNBP2NL, CUL1, CUL3, CUL5, CUX1, CX3CR1, CYBA, CYBC1, CYBRD1, CYFIP1, CYLD, CYRIA, CYRIB, CYTH1, CYTH3, DARS1, DCAF5, DCAF6, DDB2, DDIT4, DDX11, DDX17, DDX3X, DDX46, DDX5, DDX6, DEK, DENND11, DENND1A, DENND3, DENND4A, DENND4B, DENND4C, DENND5A, DEPDC5, DERA, DHRS3, DHX15, DIAPH1, DIAPH2, DIAPH3, DIP2A, DIP2B, DISC1, DLG1, DMXL1, DMXL2, DNA2, DNAAF9, DNAJB1, DNAJB6, DNAJC1, DNAJC13, DNAJC3, DNAJC9, DNM2, DNMT1, DNMT3A, DOCK10, DOCK11, DOCK2, DOCK3, DOCK4, DOCK5, DOCK8, DOP1B, DPP7, DPYD, DPYSL2, DSCAM, DSE, DST, DTL, DTNA, DTNB, DTNBP1, DUSP1, DYM, DYRK1A, E2F3, EAF2, EBI3, ECPAS, ECT2, EDA, EEF1A1, EEF1B2, EEF1D, EEIG2, EFCAB11, EGLN1, EHMT1, EIF1, EIF2AK2, EIF4G3, ELF1, ELF2, ELL, ELL2, ELMO1, ELOVL5, EMB, EML4, ENO1, ENOSF1, ENTPD1, EP300, EPB41, EPB41L2, EPB41L3, EPC1, EPC2, EPS15, EPS8, EPSTI1, ERBIN, ERC1, ERC2, ERGIC1, ERO1A, ERP44, ESYT2, ETNK1, ETS2, ETV5, ETV6, EVI5, EVL, EXOC4, EXOC6, EXOC6B, EZH2, FAF1, FAM110B, FAM111A, FAM111B, FAM135A, FAM13A, FAM13B, FAM149A, FAM162A, FAM168A, FAM177B, FANCA, FANCC, FANCD2, FANCI, FANCL, FAR2, FARP1, FARS2, FAU, FBXL17, FBXL20, FBXO11, FBXO42, FBXW11, FBXW7, FCER1G, FCGBP, FCGR1A, FCGR2A, FCGR3A, FCGRT, FCHO2, FCHSD2, FER, FEZ2, FGD2, FGD4, FHIT, FIRRM, FKBP5, FLI1, FLT1, FMN1, FMNL2, FMNL3, FNBP1L, FNDC3A, FNDC3B, FNIP2, FOS, FOXJ3, FOXN3, FOXO3, FOXP1, FOXP2, FRMD4A, FRMD4B, FRYL, FTH1, FTL, FTO, FUBP1, FUS, FUT8, FXR1, FYB1, G2E3, G3BP1, GAB1, GAB2, GAK, GALNT1, GALNT10, GALNT2, GALNT7, GAPDH, GAPVD1, GAREM1, GARNL3, GAS6, GAS7, GATAD2B, GATM, GBE1, GBF1, GCH1, GCNT2, GDI2, GEN1, GFAP, GGA2, GIGYF2, GINS1, GK, GLCE, GLDN, GLG1, GLUL, GMDS, GMPS, GNA13, GNAQ, GNAS, GNB1, GNB4, GNG7, GOLGA4, GOLPH3, GPATCH8, GPBP1, GPBP1L1, GPD2, GPI, GPR137C, GPR155, GPR183, GPR34, GPRIN3, GPX1, GRAMD1A, GRAMD1B, GRB2, GRID2, GRIN1, GRK2, GRK3, GSAP, GSK3B, GSN, GSTCD, GTF2I, GTF3A, H2AC6, H2AZ2, H2BC18, H2BC21, H3-3B, HACE1, HAMP, HAT1, HAVCR2, HCK, HCLS1, HDAC4, HDAC8, HDAC9, HEATR5B, HECTD1, HECTD2, HELLS, HELZ, HERC1, HERC2, HERC3, HERC4, HERPUD1, HIF1A, HIPK3, HIVEP3, HK2, HLA-B, HLA-DPA1, HLA-DPB1, HLA-DRA, HLA-DRB1, HLA-E, HLCS, HLTF, HM13, HMBOX1, HMOX1, HNRNPA2B1, HNRNPA3, HNRNPC, HNRNPD, HNRNPDL, HNRNPF, HNRNPH1, HNRNPLL, HNRNPR, HOOK3, HP1BP3, HPRT1, HS2ST1, HS3ST4, HSD17B12, HSP90AA1, HSP90AB1, HSP90B1, HSPA1A, HSPA1B, HSPA5, HSPB1, HSPBAP1, HSPD1, HSPH1, HTRA1, HTT, IBTK, ICAM1, IFI44L, IFNGR1, IFNGR2, IGSF21, IKZF1, IL13RA1, IL17RA, IL18, IL1RAP, IL4R, IL6R, IL6ST, IMMP2L, INO80D, INPP4A, INPP5D, INSIG2, INSR, INTS6, INTS7, INVS, IPO9, IQGAP2, IRAG2, IRAK2, IRAK3, IRF8, ITCH, ITFG1, ITGA9, ITGAL, ITGAM, ITGAV, ITGAX, ITGB2, ITGB3BP, ITGB5, ITM2B, ITPR1, ITPR2, ITSN2, JAK1, JAK2, JAK3, JARID2, JAZF1, JDP2, JMJD1C, KANSL1, KAT2A, KAT6A, KBTBD12, KCNIP1, KCNK13, KCNMA1, KCNQ1, KCNQ3, KCTD12, KCTD7, KDM2A, KDM3A, KDM4B, KDM4C, KDM6A, KDM7A, KHDRBS1, KHDRBS3, KIAA0319L, KIAA0930, KIAA1328, KIF11, KIF13B, KIF16B, KIF18B, KIF20B, KIF2A, KIFC2, KLF12, KLF6, KLF7, KLHL2, KLHL22, KLHL24, KLHL5, KLHL6, KMT2C, KMT2E, KNL1, KNTC1, KPNA3, KPNB1, KTN1, KYNU, L3MBTL4, LAIR1, LAP3, LAPTM5, LARGE1, LARP4B, LAT2, LCOR, LCORL, LCP2, LDHA, LDLRAD4, LENG8, LHFPL2, LIG1, LILRB1, LIMD1, LIMK2, LIMS1, LIN52, LIN54, LINGO1, LIPA, LMBRD1, LMNB1, LMO7, LNPEP, LONP2, LPAR1, LPAR6, LPCAT2, LPIN2, LPP, LRBA, LRCH1, LRMDA, LRP1, LRRC37A3, LRRFIP1, LRRK1, LRRK2, LSM14A, LST1, LUC7L3, LY86, LYN, LYST, MACROD2, MACROH2A1, MAF, MAGI1, MAGI3, MALT1, MAMDC2, MAML2, MAML3, MAN1A1, MAN2A1, MANBA, MAP2K1, MAP2K5, MAP3K1, MAP3K2, MAP3K3, MAP3K5, MAP4, MAP4K3, MAP4K4, MAPKAP1, MARK3, MAST2, MAT2A, MB21D2, MBD5, MBNL1, MBNL2, MBP, MBTD1, MCF2L, MCF2L2, MCM3, MCM8, MCMBP, MCPH1, MCU, MDM2, MDM4, ME2, MECOM, MED13, MED13L, MEF2A, MEF2C, MELK, MERTK, METTL15, MFF, MFSD1, MGAT1, MGAT4A, MGAT5, MGMT, MICU3, MIMS1, MIS18BP1, MITF, MKLN1, MKNK1, MLLT10, MLXIP, MLXIPL, MMS22L, MND1, MOB1B, MPHOSPH9, MPZL1, MRE11, MRTFA, MS4A6A, MSH2, MSH3, MSI2, MSN, MSR1, MTDH, MTF2, MTHFD1L, MTMR14, MTMR3, MTSS1, MTUS1, MVB12B, MYCBP2, MYL6, MYO19, MYO1E, MYO5A, MYO9B, MYOF, N4BP2L2, NAALADL2, NACA, NAIP, NAMPT, NAP1L1, NAP1L4, NASP, NAV2, NAV3, NBAS, NBEA, NBEAL1, NBPF19, NCAPD2, NCAPD3, NCAPG, NCAPG2, NCF1, NCK2, NCKAP1L, NCKAP5, NCOA1, NCOA2, NCOA3, NCOA7, NCOR1, NDC1, NDUFAF6, NEDD4L, NEK7, NEMF, NF1, NFAT5, NFATC2, NFATC2IP, NFATC3, NFE2L2, NFIA, NFKB1, NFKBIA, NFKBIZ, NFX1, NGLY1, NHSL1, NIBAN1, NIPBL, NLGN4Y, NLK, NNT, NOD1, NOL4L, NOTCH2, NPC1, NPEPPS, NPL, NR3C1, NRF1, NRIP1, NRP1, NRP2, NSD1, NSD2, NSD3, NSF, NSMAF, NSMCE2, NT5C2, NUAK1, NUCKS1, NUDT3, NUMB, NUP107, NUP153, NUP155, NUP160, NUP205, NUP210, NUP58, NUSAP1, OGA, OGFRL1, OGT, OLA1, OLR1, OOEP, OSBPL1A, OSBPL3, OSBPL8, OSBPL9, OSTF1, OTULINL, OXCT1, OXR1, OXSR1, P2RX7, P2RY12, P3H2, P4HA1, PABPC1, PABPN1, PACS1, PACSIN2, PADI2, PAFAH1B1, PAG1, PAK1, PAK2, PALD1, PAN3, PAPOLG, PARD3B, PARP14, PARP4, PARP8, PARPBP, PARVG, PBRM1, PBX3, PCBD2, PCBP2, PCCA, PCDH9, PCED1A, PCM1, PCMTD1, PCNX1, PCNX2, PDCD4, PDE3B, PDE4B, PDE4DIP, PDE7A, PDE8A, PDGFB, PDGFC, PDIA3, PDK1, PDK3, PDS5A, PDS5B, PDSS2, PEAK1, PELI1, PELI2, PFDN5, PFKFB3, PFKFB4, PFN1, PGK1, PGM5, PHACTR2, PHACTR4, PHC2, PHC3, PHF14, PHF20, PHF21A, PHF3, PHIP, PHKB, PHTF2, PIAS1, PIAS2, PIBF1, PICALM, PIK3AP1, PIK3CB, PIK3CD, PIK3R1, PIK3R5, PILRA, PIP4K2A, PITPNB, PJA2, PKD1, PKD2, PKM, PKN2, PKP4, PLA2G4A, PLA2G7, PLAC8, PLAGL1, PLCB2, PLCG2, PLCL2, PLD1, PLEK, PLEKHA2, PLEKHA7, PLPP1, PLSCR1, PLXDC2, PLXNB2, PNISR, POLA1, POLA2, POLD3, POLE, POLE2, POLK, POLQ, POM121C, POT1, POU2F1, POU2F2, PPA2, PPARD, PPARG, PPP1CB, PPP1R12A, PPP1R12B, PPP2R2A, PPP2R5C, PPP2R5E, PPP3CA, PPP6R2, PPP6R3, PRDM2, PREX1, PRIM2, PRKAG2, PRKCA, PRKCB, PRKCE, PRKCH, PRKD3, PRKDC, PRKN, PRKRIP1, PSAP, PSMA1, PSME4, PSPC1, PSTPIP2, PTAFR, PTBP2, PTBP3, PTEN, PTGDS, PTGES3, PTK2, PTMA, PTPN1, PTPN12, PTPN2, PTPRA, PTPRC, PTPRE, PTPRG, PTPRJ, PTTG1IP, PUM1, PUM2, PYGL, QKI, QSER1, QTMAN, R3HCC1L, R3HDM1, R3HDM2, RAB10, RAB11A, RAB12, RAB1A, RAB20, RAB2A, RAB31, RAB39A, RAB3GAP1, RAB6A, RAB7A, RAB8B, RABEP1, RABGAP1L, RACK1, RAD18, RAD21, RAD51B, RALGAPA1, RALGAPA2, RALY, RANBP2, RANBP9, RAP1A, RAP1B, RAP1GAP2, RAP1GDS1, RAPGEF1, RAPGEF2, RAPH1, RASA1, RASA2, RASA3, RASAL2, RASGEF1B, RASGEF1C, RASGRP3, RASSF2, RASSF3, RASSF4, RASSF8, RB1, RBBP4, RBL1, RBM39, RBM47, RBM5, RBMS1, RBPJ, RC3H1, RCBTB2, RCN3, RCOR1, RCSD1, RDX, RECK, REL, RELB, RERE, REV1, REV3L, RFC1, RFC3, RFWD3, RFX3, RFX7, RGL1, RGS1, RGS10, RGS12, RHBDF2, RHEB, RHOQ, RHOT1, RIC1, RICTOR, RIF1, RIN2, RIN3, RIOK3, RLF, RMI1, RNASEH2B, RNF111, RNF13, RNF130, RNF144B, RNF145, RNF149, RNF150, RNF168, RNF213, RNF216, RNF217, RNF24, RNF38, RNGTT, RNMT, ROCK1, RPA1, RPL10, RPL10A, RPL11, RPL12, RPL13, RPL13A, RPL14, RPL15, RPL18, RPL19, RPL21, RPL23, RPL23A, RPL24, RPL27, RPL27A, RPL28, RPL29, RPL3, RPL30, RPL31, RPL32, RPL34, RPL35, RPL35A, RPL36, RPL36AL, RPL37, RPL37A, RPL38, RPL4, RPL41, RPL5, RPL6, RPL7, RPL7A, RPL8, RPLP0, RPLP1, RPLP2, RPS11, RPS12, RPS13, RPS14, RPS15, RPS15A, RPS16, RPS17, RPS18, RPS19, RPS2, RPS20, RPS23, RPS24, RPS25, RPS27, RPS27A, RPS28, RPS29, RPS3, RPS4X, RPS5, RPS6, RPS6KA2, RPS6KA3, RPS6KA5, RPS6KC1, RPS7, RPS8, RPS9, RPSA, RREB1, RRM1, RRM2, RSF1, RSRC1, RSRP1, RTN3, RTN4, RTTN, RUBCNL, RUNX1, RUNX2, RYR1, S100A11, S100PBP, S100Z, SAE1, SAMD4A, SAMHD1, SAMSN1, SAMTOR, SAT1, SBF2, SCAF11, SCAF8, SCAPER, SCFD1, SCFD2, SCIN, SCLT1, SCMH1, SDCBP, SDCCAG8, SDK1, SEC14L1, SEC24B, SEC24D, SEL1L, SEMA4D, SENP6, SENP7, SERF2, SERP1, SERPINB6, SERPINB9, SESN3, SETBP1, SETD2, SETD5, SETX, SF1, SF3B1, SFMBT1, SFMBT2, SGK1, SGMS1, SH2B3, SH3BGRL, SH3BP2, SH3KBP1, SH3RF1, SH3RF3, SHCBP1, SHOC1, SHPRH, SHTN1, SIK3, SIL1, SIMC1, SIN3A, SIPA1L1, SIPA1L2, SIPA1L3, SIRPA, SKAP2, SKI, SKIC3, SKIL, SLA, SLC11A1, SLC11A2, SLC15A2, SLC16A3, SLC1A3, SLC20A1, SLC23A2, SLC25A13, SLC25A36, SLC25A37, SLC25A40, SLC26A3, SLC2A13, SLC2A3, SLC2A5, SLC2A9, SLC38A2, SLC38A9, SLC39A11, SLC4A7, SLC71A2, SLC7A5, SLC8A1, SLC9A9, SLCO2B1, SLF2, SLFN13, SLMAP, SLX4IP, SMAD2, SMAD3, SMAD6, SMAP1, SMAP2, SMARCA2, SMARCC1, SMC1A, SMC4, SMC5, SMC6, SMCHD1, SMURF1, SMURF2, SMYD3, SNAP23, SNCA, SND1, SNRNP70, SNX13, SNX2, SNX24, SNX29, SNX9, SOAT1, SOCS6, SOD2, SON, SORL1, SORT1, SOS1, SOS2, SP100, SP3, SPAG9, SPATA6, SPATS2, SPATS2L, SPECC1, SPG11, SPI1, SPIDR, SPIN1, SPIRE1, SPOPL, SPP1, SPPL2A, SPPL3, SPRED1, SPTLC2, SQSTM1, SRBD1, SREBF2, SRGAP1, SRGAP2, SRGAP2B, SRGAP2C, SRGAP3, SRGN, SRPK2, SRRM2, SRSF10, SRSF11, SRSF2, SRSF4, SRSF5, SRSF6, SSBP2, SSH1, SSH2, ST3GAL1, ST3GAL3, ST3GAL6, ST6GAL1, ST6GALNAC3, ST8SIA4, STAB1, STAG1, STAG2, STAMBPL1, STARD13, STAT3, STAT6, STAU1, STEAP1B, STIL, STIM1, STK10, STK3, STK4, STRBP, STRN3, STX7, STX8, SUCLG2, SUGP2, SUMF1, SUPT16H, SUPT3H, SUSD6, SUZ12, SWAP70, SYK, SYNDIG1, SYT17, SYTL3, TAB2, TACC3, TADA2A, TAF15, TAL1, TANC1, TANC2, TANK, TAOK1, TAOK3, TASOR2, TAX1BP1, TBC1D1, TBC1D12, TBC1D14, TBC1D16, TBC1D22A, TBC1D2B, TBC1D31, TBC1D4, TBC1D5, TBC1D8, TBC1D9, TBCK, TBL1XR1, TBXAS1, TCF12, TCF4, TCF7L2, TENM4, TENT2, TET2, TET3, TFCP2, TFEC, TGFBR1, TGFBR2, THADA, TIAM1, TLE4, TLK1, TLK2, TLN2, TLR1, TLR2, TM6SF1, TMA7, TMCC1, TMCC3, TMEM117, TMEM131, TMEM131L, TMEM156, TMEM163, TMEM165, TMEM259, TMEM51, TMEM65, TMIGD3, TMPO, TMSB10, TMSB4X, TNFAIP3, TNFAIP8, TNFRSF1B, TNKS, TNKS2, TNPO3, TNRC18, TNRC6B, TNS3, TOMM7, TOP1, TOP2A, TOPBP1, TPCN1, TPK1, TPR, TPRG1, TPT1, TRA2B, TRABD, TRAF3, TRAK1, TRAPPC8, TRAPPC9, TREM2, TRIM22, TRIM24, TRIM33, TRIM36, TRIO, TRIP12, TRMT1, TRPC4AP, TRPM2, TRPM7, TRPS1, TSC22D2, TSPAN14, TTC14, TTC17, TTC28, TTC7A, TTF2, TTLL5, TUBA1B, TUBB, TUBGCP3, TULP4, TUT4, TUT7, TXNIP, TXNRD1, TYROBP, UBA2, UBA52, UBA6, UBAC2, UBAP2, UBASH3B, UBC, UBE2B, UBE2D2, UBE2E1, UBE2E2, UBE2G2, UBE2H, UBE2J1, UBE2K, UBE2R2, UBE3C, UBL3, UBR1, UBR2, UBR3, UBR5, UBXN2B, UGCG, UGGT1, UGGT2, UGP2, UHRF1, UHRF2, ULK4, UMAD1, UQCRB, USP12, USP15, USP24, USP25, USP3, USP32, USP34, USP37, USP53, USP6NL, USP9X, UST, UTRN, UTY, UVRAG, VAPB, VASH1, VAV1, VGLL4, VKORC1L1, VMP1, VOPP1, VPS13B, VPS13D, VPS54, VPS8, VRK1, VSIG4, VSIR, VTI1A, WAC, WAPL, WASF2, WASHC4, WDFY2, WDFY3, WDFY4, WDHD1, WDR7, WDR70, WDR76, WIPF1, WNK1, WRN, WSB1, WWC2, WWOX, WWP1, XKR6, XPO1, XPO5, XPR1, XRCC5, XRN1, XRN2, XYLT1, YBX1, YEATS2, YTHDC2, YWHAQ, ZBTB16, ZBTB20, ZBTB46, ZC3H12C, ZC3HAV1, ZCCHC7, ZDHHC14, ZDHHC21, ZEB1, ZEB2, ZFAND3, ZFAND6, ZFHX3, ZFP36, ZFP36L1, ZFP36L2, ZFR, ZGRF1, ZMYM2, ZMYM4, ZMYND11, ZMYND8, ZNF106, ZNF124, ZNF148, ZNF280D, ZNF292, ZNF33A, ZNF367, ZNF407, ZNF43, ZNF609, ZNF638, ZNF644, ZNF652, ZNF710, ZNF718, ZNF83, ZNF846, ZNF90, ZNG1A, ZNG1B, ZNG1E, ZNRF2, ZSWIM6, ZZZ3
Column: 43587_2023_424_MOESM3_ESM.xlsx-DEGs_cluster_to_all-Unnamed_6
Caption: with annotations similar to microglia phenotypes previously described in human brain. We identified cluster **1**  Supplemental data for the 22-sample Mixed APOE genotype dataset, including DEGs compared to all other clusters and compared to the HM cluster, pathways for each cluster identified by GSEA and pseudobulk results comparing AD to control cases within each cluster

Genes (21): ATF1, ATF3, CEBPB, CREM, ETV6, FOS, FOXO1, HESX1, HIVEP3, IRF1, JDP2, JUN, KLF12, MAFB, NFKB1, NFKB2, RELB, RUNX3, STAT1, TF, XBP1
Column: 43587_2023_Article_424.pdf-14-Unnamed_7

Genes (26): BHLHE41, BRCA1, CEBPD, CREBL2, CREM, EZH2, FOS, FOXO3, FOXP1, FOXP2, HIVEP1, IRF7, JDP2, JUN, KLF16, MAFB, MAZ, NR1D2, PBX3, RUNX3, SIRT6, SREBF1, STAT1, TBX6, TFDP1, ZBTB16
Column: 43587_2023_Article_424.pdf-14-Unnamed_8

Genes (1691): A2M, AAK1, ABCA1, ABCC4, ABHD12, ABHD3, ABI1, ABL1, ABR, ACADVL, ACAP2, ACBD6, ACER3, ACIN1, ACSL1, ACSL4, ACTB, ACTG1, ACTR2, ACTR3, ACYP2, ADAM10, ADAM17, ADAM28, ADAM9, ADAP2, ADD1, ADGRG1, ADK, AFF1, AFF4, AFG2A, AFTPH, AGAP1, AGFG1, AGO3, AGTPBP1, AHI1, AIF1, AIG1, AKAP10, AKAP13, AKT3, ALCAM, ALMS1, ALOX5, ALOX5AP, ALPK1, AMBRA1, AMPD3, ANAPC16, ANKH, ANKIB1, ANKRD11, ANKRD12, ANKRD17, ANKRD36, ANKRD36C, ANKRD44, ANKS1A, ANOS1, ANP32A, AOAH, AP1B1, AP2A2, AP3B1, APAF1, APBA1, APBB1IP, APMAP, APOC1, APOE, APOLD1, APOO, APPL2, ARAP1, ARAP2, ARB2A, ARFGEF1, ARFIP1, ARGLU1, ARHGAP11B, ARHGAP12, ARHGAP15, ARHGAP17, ARHGAP18, ARHGAP20, ARHGAP21, ARHGAP22, ARHGAP24, ARHGAP25, ARHGAP26, ARHGAP31, ARHGAP32, ARHGAP6, ARHGDIB, ARHGEF10L, ARID1A, ARID1B, ARID2, ARID4B, ARID5B, ARIH1, ARL15, ARL5A, ARL6IP6, ARL8B, ARMC9, ARMH3, ARPC1B, ARPC2, ARPC3, ARRB1, ARRB2, ASAH1, ASAP1, ASCC3, ASH1L, ASXL2, ATAD2, ATAD2B, ATAD5, ATF6, ATF7IP, ATF7IP2, ATG10, ATG16L2, ATG4C, ATG7, ATM, ATP10D, ATP11A, ATP11B, ATP11C, ATP13A3, ATP2C1, ATP5F1E, ATP5MC2, ATP5ME, ATP6V0A1, ATP6V1B2, ATP6V1C1, ATP8B4, ATP9B, ATR, ATRN, ATRX, ATXN1, ATXN10, ATXN2, ATXN7, ATXN7L1, AUTS2, AVL9, AXL, B2M, B3GNT5, B4GALT1, BABAM2, BACH1, BAIAP2L1, BARD1, BAZ1A, BAZ1B, BAZ2B, BBX, BCAR3, BCAS3, BCAT1, BCL2, BCL6, BHLHE41, BICD1, BICRAL, BIN1, BIRC6, BLM, BLNK, BLTP1, BMP2K, BMPR1A, BMPR2, BNC2, BNIP3L, BPTF, BRAF, BRCA1, BRCA2, BRD10, BRI3, BRI3BP, BRIP1, BRWD1, BRWD3, BTAF1, BTBD7, BTBD9, BTF3, BTRC, BUB1B, C12orf75, C1QA, C1QB, C1QC, C1orf56, C3, C6orf62, CAB39, CACNA1A, CACNA1D, CACNB4, CACUL1, CALR, CAMK1D, CAMK2D, CAMKMT, CAPN7, CAPZA2, CAPZB, CARD11, CASP8AP2, CAST, CBFA2T2, CBFB, CBL, CBLB, CBX5, CCDC14, CCDC18, CCDC50, CCDC88A, CCDC91, CCM2, CCND3, CCNL1, CCNL2, CCNY, CCSER2, CD14, CD163, CD2AP, CD37, CD53, CD58, CD63, CD74, CD81, CD83, CD86, CDC27, CDC42SE2, CDC73, CDIN1, CDK13, CDK19, CDK5RAP2, CDK6, CDK8, CDKAL1, CDYL, CEBPB, CEBPD, CELF2, CENPC, CENPI, CENPK, CENPP, CENPU, CEP128, CEP152, CEP170, CEP192, CEP295, CEP350, CEP43, CEP57, CERS6, CERT1, CFLAR, CHCHD3, CHD1, CHD6, CHD7, CHD9, CHEK2, CHKA, CHN2, CHST11, CHST15, CHSY1, CHSY3, CIITA, CIP2A, CIRBP, CIT, CKAP5, CKB, CLASP1, CLEC16A, CLEC2D, CLEC7A, CLIC4, CLK1, CLSPN, CLU, CMIP, CMSS1, CNOT1, CNOT2, CNOT4, CNTLN, CNTRL, COG5, COMMD1, COMMD10, COMMD6, COP1, COTL1, COX7C, CPEB3, CPEB4, CPED1, CPM, CPQ, CPVL, CREB1, CREBBP, CRLF3, CSE1L, CSF1R, CSF2RA, CSF3R, CSGALNACT1, CST3, CSTB, CTBP2, CTDSPL2, CTNNA1, CTNNB1, CTSB, CTSC, CTSH, CTSS, CTSZ, CTTNBP2, CTTNBP2NL, CUL1, CUL3, CUL5, CUX1, CX3CR1, CYBA, CYFIP1, CYLD, CYRIA, CYRIB, CYTH1, CYTH3, DCAF6, DDB2, DDIT4, DDX11, DDX17, DDX46, DDX5, DEK, DENND11, DENND1A, DENND3, DENND4A, DENND4C, DENND5A, DEPDC5, DERA, DIAPH1, DIAPH2, DIAPH3, DIP2B, DISC1, DMTF1, DMXL1, DMXL2, DNAAF9, DNAJB1, DNAJB6, DNAJC1, DNAJC13, DNAJC3, DNAJC9, DNMT1, DOCK10, DOCK11, DOCK2, DOCK3, DOCK4, DOCK5, DOCK8, DPH6, DPYD, DPYSL2, DSCAM, DSE, DST, DTL, DTNA, DTNB, DTNBP1, DUSP1, DYM, DYRK1A, E2F3, EAF2, EBI3, EDA, EEF1A1, EEF1B2, EEF1D, EEIG2, EFCAB11, EFR3A, EGLN1, EHMT1, EIF1, EIF2AK2, EIF4G3, ELF1, ELF2, ELL2, ELMO1, ELOVL5, EML4, ENOSF1, ENTPD1, EP300, EPB41, EPB41L2, EPB41L3, EPC1, EPC2, EPS15, EPS8, EPSTI1, ERBIN, ERC1, ERC2, ERGIC1, ERP44, ESR1, ETNK1, ETS2, ETV5, ETV6, EVI5, EVL, EXOC4, EXOC6, EXOC6B, EZH2, F13A1, FAF1, FAM110B, FAM111A, FAM135A, FAM13A, FAM13B, FAM149A, FAM168A, FAM177B, FANCA, FANCC, FANCD2, FANCI, FANCL, FAR2, FARP1, FARS2, FAU, FBXL17, FBXL20, FBXO11, FBXO42, FBXW11, FBXW7, FCER1G, FCGBP, FCGR1A, FCGR2A, FCGR3A, FCHO2, FCHSD2, FER, FEZ2, FGD4, FHIT, FIRRM, FKBP15, FKBP5, FLI1, FMN1, FMNL2, FMNL3, FNBP1, FNBP1L, FNDC3A, FNDC3B, FNIP2, FOS, FOXJ3, FOXN2, FOXN3, FOXO3, FOXP1, FOXP2, FRMD4A, FRMD4B, FRYL, FTH1, FTL, FTO, FUBP1, FUS, FUT8, FXR1, FYB1, GAB1, GAB2, GAK, GALNT1, GALNT10, GALNT2, GALNT7, GAPDH, GAPVD1, GAREM1, GARNL3, GAS6, GAS7, GATAD2B, GBE1, GBF1, GCH1, GCNT2, GEN1, GFAP, GIGYF2, GINS1, GK, GLDN, GLG1, GLS, GLUL, GMDS, GMFG, GMPS, GNA13, GNAQ, GNAS, GNB1, GNB4, GNG2, GNG7, GOLGA4, GPATCH2L, GPATCH8, GPBP1, GPBP1L1, GPCPD1, GPD2, GPNMB, GPR137C, GPR155, GPR183, GPR34, GPRIN3, GPX1, GRAMD1A, GRAMD1B, GRB2, GRID2, GRK3, GSAP, GSK3B, GSN, GSTCD, GTF2I, GTF3A, H2AC6, H2BC18, H2BC21, H3-3B, HAMP, HAT1, HAVCR2, HCK, HCLS1, HDAC4, HDAC8, HDAC9, HEATR5B, HECTD1, HECTD2, HELLS, HELZ, HERC1, HERC2, HERC3, HERC4, HERPUD1, HIF1A, HIPK3, HIVEP3, HK2, HLA-A, HLA-B, HLA-C, HLA-DPA1, HLA-DPB1, HLA-DRA, HLA-DRB1, HLA-DRB5, HLA-E, HLCS, HMBOX1, HMOX1, HNRNPA1, HNRNPA2B1, HNRNPA3, HNRNPC, HNRNPD, HNRNPDL, HNRNPH1, HP1BP3, HPRT1, HS3ST4, HSD17B4, HSP90AA1, HSP90AB1, HSP90B1, HSPA1A, HSPA1B, HSPB1, HSPBAP1, HSPD1, HSPH1, HTRA1, IBTK, ID2, IDH2, IFI16, IFI44L, IFNGR1, IFNGR2, IGF1R, IGSF21, IKZF1, IL13RA1, IL15, IL17RA, IL18, IL1RAP, IL6ST, IMMP2L, INO80D, INPP4A, INPP5D, INTS6, INTS7, INVS, IPO9, IQGAP1, IQGAP2, IRAG2, IRAK2, IRAK3, IRF8, IRS2, ITCH, ITFG1, ITGA9, ITGAM, ITGAV, ITGAX, ITGB2, ITGB3BP, ITM2B, ITPR1, ITPR2, ITSN1, ITSN2, JAK2, JARID2, JAZF1, JDP2, JMJD1C, KANSL1, KANSL1L, KAT6A, KCNIP1, KCNK13, KCNMA1, KCNQ1, KCNQ3, KCTD12, KCTD7, KDM2A, KDM3A, KDM4B, KDM6A, KDM7A, KHDRBS3, KIAA0319L, KIAA0930, KIAA1328, KIF11, KIF16B, KIF20B, KIF2A, KIFC2, KLF12, KLF6, KLF7, KLHL2, KLHL22, KLHL24, KLHL5, KLHL6, KMT2C, KMT2E, KNL1, KNTC1, KPNB1, KTN1, KYNU, L3MBTL4, LAP3, LAPTM5, LARGE1, LARP4B, LCOR, LCORL, LCP2, LDLRAD4, LENG8, LHFPL2, LIG1, LIMD1, LIMK2, LIMS1, LIN52, LIN54, LINGO1, LIPA, LMBRD1, LMNB1, LMO7, LONP2, LPAR1, LPAR6, LPCAT2, LPIN2, LPP, LRBA, LRCH1, LRCH3, LRMDA, LRP1, LRRFIP1, LRRK1, LRRK2, LSM14A, LUC7L3, LY86, LYN, LYPLAL1, LYST, MACF1, MACROD2, MACROH2A1, MAF, MAGI1, MAGI3, MALT1, MAMDC2, MAML2, MAML3, MAN1A1, MAN2A1, MANBA, MAP2K1, MAP2K5, MAP3K1, MAP3K2, MAP3K3, MAP3K5, MAP4K3, MAP4K4, MAPK14, MAPKAP1, MARCKS, MARK3, MAST2, MAT2A, MB21D2, MBD5, MBNL1, MBNL2, MBTD1, MCF2L, MCF2L2, MCM3, MCM5, MCM8, MCPH1, MCU, MDM2, MDM4, ME2, MECOM, MED13, MED13L, MEF2A, MEF2C, MELK, MERTK, METTL15, MFSD1, MGAT1, MGAT4A, MGAT5, MGME1, MIS18BP1, MITF, MKLN1, MKNK1, MLLT10, MLXIPL, MMS22L, MOB1B, MORC3, MPHOSPH9, MPZL1, MRC1, MRE11, MRTFA, MRTFB, MS4A4A, MS4A4E, MS4A6A, MSH2, MSH3, MSI2, MSN, MSR1, MT2A, MTDH, MTHFD1L, MTMR14, MTMR3, MTSS1, MTUS1, MVB12B, MYCBP2, MYL6, MYO19, MYO1E, MYO1F, MYO5A, MYO9B, MYOF, N4BP2L2, NAALADL2, NACA, NAIP, NAMPT, NAP1L1, NAP1L4, NASP, NAV2, NAV3, NBAS, NBEA, NBEAL1, NBPF19, NCAPD2, NCAPD3, NCAPG, NCAPG2, NCF1, NCK1, NCK2, NCKAP1L, NCKAP5, NCOA1, NCOA2, NCOA3, NCOR1, NDC1, NDUFAF6, NEDD4L, NEK7, NEMF, NEMP1, NF1, NFAT5, NFATC2, NFATC2IP, NFATC3, NFE2L2, NFIA, NFIC, NFKB1, NFKBIA, NFKBIZ, NHSL1, NIBAN1, NIPBL, NLGN4Y, NLK, NNT, NOD1, NOTCH2, NPC2, NPEPPS, NPL, NR3C1, NRF1, NRIP1, NRP1, NSD1, NSD2, NSF, NSMCE2, NT5C2, NUCKS1, NUDT3, NUFIP2, NUMB, NUP107, NUP160, NUP205, NUP210, NUP58, OGA, OGFRL1, OGT, OLR1, OOEP, OSBPL1A, OSBPL3, OSBPL8, OSBPL9, OTULINL, OXCT1, OXR1, P2RX7, P2RY12, P3H2, P4HA1, PABPC1, PACS1, PACSIN2, PADI2, PAFAH1B1, PAG1, PAK1, PAK2, PALD1, PAN3, PAPOLG, PARD3B, PARP14, PARP4, PARP8, PBRM1, PBX3, PCBD2, PCBP2, PCCA, PCM1, PCMTD1, PCNX1, PCNX2, PDCD4, PDE3B, PDE4B, PDE4DIP, PDE8A, PDGFB, PDGFC, PDK3, PDS5A, PDS5B, PDSS2, PDXDC1, PEAK1, PELI1, PELI2, PFDN5, PFKFB3, PFN1, PGK1, PGM5, PHACTR2, PHACTR4, PHC2, PHC3, PHF14, PHF20, PHF21A, PHF3, PHIP, PHKB, PHTF2, PIAS1, PIAS2, PIBF1, PICALM, PIK3AP1, PIK3R1, PIK3R5, PIKFYVE, PILRA, PIP4K2A, PITPNB, PKD2, PKN2, PKP4, PLA2G4A, PLAGL1, PLCB2, PLCG2, PLCL2, PLD1, PLEK, PLEKHA2, PLEKHA7, PLSCR1, PLXDC2, PLXND1, PNISR, POLA1, POLA2, POLD3, POLE, POLE2, POLK, POLQ, POU2F1, POU2F2, PPA2, PPARD, PPARG, PPP1CB, PPP1R12A, PPP2R2A, PPP2R5C, PPP2R5E, PPP3CA, PPP6R2, PPP6R3, PRDM2, PREX1, PRIM2, PRKAG2, PRKCA, PRKCB, PRKCE, PRKCH, PRKD3, PRKDC, PRKN, PSAP, PSD3, PSEN1, PSIP1, PSMA1, PSME4, PSPC1, PSTPIP2, PTBP2, PTBP3, PTEN, PTGDS, PTGES3, PTK2, PTMA, PTPN1, PTPN12, PTPN2, PTPRC, PTPRE, PTPRJ, PUM1, PUM2, PYGL, QKI, QTMAN, R3HDM1, R3HDM2, RAB10, RAB11A, RAB12, RAB1A, RAB2A, RAB31, RAB39A, RAB3GAP1, RAB7A, RAB8B, RABEP1, RABGAP1L, RACK1, RAD18, RAD21, RAD51B, RALGAPA1, RALGAPA2, RALY, RANBP2, RANBP9, RAP1A, RAP1B, RAP1GAP2, RAP1GDS1, RAPGEF1, RAPGEF2, RAPH1, RASA1, RASA2, RASA3, RASAL2, RASGEF1B, RASGEF1C, RASSF2, RASSF3, RASSF4, RASSF8, RB1, RBBP4, RBL1, RBM39, RBM47, RBM5, RBMS1, RBPJ, RC3H1, RCOR1, RCSD1, RDX, REL, RELB, RERE, REV1, REV3L, RFC1, RFC3, RFWD3, RFX3, RFX7, RGL1, RGS1, RGS10, RGS12, RHBDF2, RHEB, RHOQ, RIC1, RICTOR, RIF1, RIN2, RIN3, RLF, RNASEH2B, RNF111, RNF13, RNF130, RNF144B, RNF145, RNF149, RNF150, RNF168, RNF216, RNF38, RNGTT, ROCK1, RPA1, RPL10, RPL10A, RPL11, RPL12, RPL13, RPL13A, RPL14, RPL15, RPL18, RPL19, RPL21, RPL23, RPL23A, RPL24, RPL27, RPL27A, RPL28, RPL29, RPL3, RPL30, RPL31, RPL32, RPL34, RPL35, RPL35A, RPL36, RPL36AL, RPL37, RPL37A, RPL38, RPL4, RPL41, RPL5, RPL6, RPL7, RPL7A, RPL8, RPLP0, RPLP1, RPLP2, RPS11, RPS12, RPS13, RPS14, RPS15, RPS15A, RPS16, RPS17, RPS18, RPS19, RPS2, RPS20, RPS23, RPS24, RPS25, RPS27, RPS27A, RPS28, RPS29, RPS3, RPS4X, RPS5, RPS6, RPS6KA2, RPS6KA3, RPS6KA5, RPS6KC1, RPS7, RPS8, RPS9, RPSA, RREB1, RRM1, RSF1, RSRC1, RSRP1, RTTN, RUBCNL, RUFY3, RUNX1, RUNX2, RYR1, S100A11, S100PBP, SAE1, SAMD4A, SAMHD1, SAMSN1, SAMTOR, SARAF, SAT1, SBF2, SCAF11, SCAF8, SCAPER, SCFD1, SCFD2, SCIN, SCLT1, SCMH1, SDCBP, SDCCAG8, SDK1, SEC14L1, SEC24B, SEC31A, SEL1L, SEMA4D, SENP6, SERF2, SERP1, SERPINB9, SESN1, SESN3, SETBP1, SETD2, SETD5, SETX, SF1, SF3B1, SFMBT1, SFMBT2, SGK1, SGMS1, SH2B3, SH3BGRL, SH3KBP1, SH3RF1, SH3RF3, SH3TC1, SHCBP1, SHPRH, SHTN1, SIK3, SIMC1, SIN3A, SIPA1L1, SIPA1L2, SIPA1L3, SIRPA, SKAP2, SKIL, SLA, SLC11A1, SLC11A2, SLC15A2, SLC1A2, SLC1A3, SLC20A1, SLC23A2, SLC25A13, SLC25A37, SLC25A40, SLC26A3, SLC2A13, SLC2A3, SLC2A5, SLC2A9, SLC38A9, SLC39A11, SLC43A2, SLC47A1, SLC4A7, SLC71A2, SLC7A5, SLC8A1, SLC9A9, SLCO2B1, SLF2, SLFN13, SLMAP, SLX4IP, SMAD2, SMAD3, SMAP2, SMARCA2, SMARCC1, SMC1A, SMC4, SMC5, SMC6, SMCHD1, SMURF1, SMURF2, SMYD3, SNAP23, SNCA, SND1, SNRNP70, SNX13, SNX2, SNX24, SNX29, SNX6, SNX9, SOAT1, SOCS6, SOD2, SON, SORL1, SOS1, SOS2, SP100, SP3, SPAG9, SPATA6, SPATS2, SPATS2L, SPECC1, SPG11, SPIDR, SPIRE1, SPNS2, SPOPL, SPP1, SPPL2A, SPPL3, SPRED1, SPTLC2, SQSTM1, SREBF2, SRGAP1, SRGAP2, SRGAP2B, SRGAP2C, SRGAP3, SRGN, SRPK2, SRRM2, SRSF10, SRSF11, SRSF4, SRSF5, SSBP2, SSH1, SSH2, ST3GAL1, ST3GAL3, ST3GAL6, ST6GAL1, ST6GALNAC3, ST8SIA4, STAB1, STAG1, STAG2, STAMBPL1, STARD13, STAT3, STEAP1B, STIL, STK10, STK3, STK4, STRBP, STRN3, STX7, STX8, SUCLG2, SUGP2, SUMF1, SUPT16H, SUPT3H, SUSD6, SUZ12, SWAP70, SYK, SYNDIG1, SYT17, SYTL3, TACC3, TADA2A, TAF15, TANC1, TANC2, TANK, TAOK1, TAOK3, TASOR2, TAX1BP1, TBC1D1, TBC1D12, TBC1D14, TBC1D22A, TBC1D2B, TBC1D4, TBC1D5, TBC1D8, TBC1D9, TBCA, TBCK, TBL1XR1, TBXAS1, TCF12, TCF4, TCF7L2, TENM4, TENT2, TET2, TET3, TFCP2, TFDP2, TGFB1, TGFBR1, TGFBR2, THADA, TIAM1, TLE4, TLK1, TLK2, TLN2, TLR1, TLR2, TM6SF1, TM9SF4, TMA7, TMBIM6, TMCC1, TMCC3, TMEM117, TMEM131, TMEM131L, TMEM156, TMEM163, TMEM165, TMEM245, TMEM51, TMEM65, TMIGD3, TMPO, TMSB10, TMSB4X, TNFAIP3, TNFAIP8, TNFRSF1B, TNKS, TNKS2, TNPO1, TNRC18, TNRC6B, TNS3, TOMM7, TOP1, TOPBP1, TPK1, TPR, TPT1, TRA2B, TRAF3, TRAK1, TRAPPC8, TRAPPC9, TRIM22, TRIM24, TRIM33, TRIO, TRIP12, TRPC4AP, TRPM7, TRPS1, TSC22D2, TSPAN14, TTC17, TTC28, TTC7A, TTF2, TTLL5, TUBA1B, TUBGCP3, TUT4, TUT7, TXNIP, TXNRD1, TYROBP, UBA52, UBA6, UBAC2, UBAP2, UBASH3B, UBB, UBC, UBE2B, UBE2D2, UBE2E1, UBE2E2, UBE2H, UBE2K, UBE2R2, UBE3C, UBL3, UBR2, UBR3, UBR5, UBXN2B, UGCG, UGGT2, UHRF1, UMAD1, UQCRB, USP12, USP15, USP24, USP25, USP3, USP32, USP34, USP37, USP39, USP53, USP6NL, USP9X, UST, UTRN, UVRAG, VASH1, VAV1, VKORC1L1, VMP1, VOPP1, VPS13B, VPS13D, VPS54, VPS8, VRK1, VSIG4, VSIR, VTI1A, WAC, WAPL, WASF2, WASHC4, WDFY2, WDFY3, WDFY4, WDHD1, WDR37, WDR7, WDR70, WDR76, WIPF1, WNK1, WRN, WSB1, WWC2, WWOX, WWP1, XKR6, XPO1, XPO5, XPR1, XRCC5, XRN1, XRN2, XYLT1, YBX1, YEATS2, YPEL3, YTHDC1, YTHDC2, ZBTB1, ZBTB16, ZBTB20, ZBTB46, ZC3H12C, ZC3HAV1, ZCCHC7, ZDHHC14, ZDHHC21, ZEB1, ZEB2, ZFAND3, ZFAND6, ZFHX3, ZFP36, ZFP36L1, ZFP36L2, ZFR, ZGRF1, ZMAT3, ZMYM2, ZMYM4, ZMYND11, ZNF106, ZNF124, ZNF148, ZNF280D, ZNF292, ZNF367, ZNF407, ZNF43, ZNF438, ZNF609, ZNF618, ZNF638, ZNF644, ZNF652, ZNF710, ZNF718, ZNF804A, ZNF83, ZNF846, ZNF90, ZNG1E, ZNRF2, ZSWIM6, ZZZ3
Column: 43587_2023_424_MOESM4_ESM.xlsx-DEGs_cluster_to_all-Unnamed_6
Caption: studies have defined microglia states in individuals with a specific APOE genotype. Because most (13/**2**)  Supplemental data for the 13-sample APOE ε3/ε3 dataset, including DEGs compared to all other clusters and compared to the HM cluster, pathways for each cluster identified by GSEA, percentage of overlap of DEGs with the 22-sample Mixed APOE genotype dataset clusters and pseudobulk results comparing AD to control cases within each cluster

Paper: PMC10353942
